Source: Rummagene, which extracts columns of genes from supplementary tables. Genes are given as human symbols even where the study used another organism, and not in the table's order.

Genes (5): FGFR1, FGFR2, FGFR3, FGFR4, GAPDH
Column: 41420_2025_2542_MOESM7_ESM.docx-0-GENE

Genes (6): FGFR1, FGFR2, FGFR3, FGFR4, NDRG1, SLC25A18
Column: 41420_2025_2542_MOESM9_ESM.docx-0-Unnamed_1

Paper: PMC12137614
